Source: Rummagene, which extracts columns of genes from supplementary tables. Genes are given as human symbols even where the study used another organism, and not in the table's order.

Genes (434): A2M ABCC5 ABCE1 ACAT1 ACP2 ACVRL1 ADAMDEC1 ADAP2 ADISSP AIF1 AIFM1 AIFM2 AIG1 AKIP1 AKR1A1 AKR1B1 AKR7A2 ALDH1A1 ALDH3A2 ALDH4A1 ALDH5A1 ALG3 ALG8 ALPK1 AMDHD1 AMDHD2 AMZ2 ANLN ANXA6 AP1B1 AP1S1 APOO APP ASAP1 ASPH ASRGL1 ATIC ATOX1 ATP1B1 ATP6V1H ATP8B4 AURKA AURKB B3GNT2 BACE1 BCAP31 BCAT2 BCL2A1 BCL2L1 BIRC5 BLVRB BNIP3 BOLA3 BSCL2 BUB1 BUB1B C1QB C1QC CADM1 CALU CAMK1 CARD9 CARS2 CBR1 CCDC34 CCL2 CCM2 CCNA2 CCNB1 CCNB2 CCND1 CCNE1 CD163 CD163L1 CD164 CD180 CD200R1 CD36 CD4 CD52 CD59 CD84 CDC20 CDC45 CDC6 CDCA8 CDK1 CDK18 CDK4 CDKN2C CDKN3 CENPK CEP55 CFD CHCHD6 CHEK2 CHID1 CHIT1 CHMP1A CIRSR CISD1 CMKLR1 COMT COX11 COX6C CPVL CSF1 CSTB CTSC CTSK CTTN CUTA CYB5A CYP4V2 CYP51A1 DBI DHDH DHRS11 DLAT DLGAP5 DOCK1 DOP1B DPCD DUSP23 E2F1 EBP ECHS1 EEF2K EGFL7 EIF2B3 EIF5A ENSA EPAS1 EPB41L2 EPS8 ETV5 EVL EXOSC5 F13A1 FAH FAIM FAM111B FAM162A FAM81A FARSB FASN FBP1 FCGR1A FCGRT FDXR FKBP9 FLT1 FMNL2 FN1 FNIP2 FOXRED2 FRMD4A FRMD4B FRRS1 FUCA2 GAA GALK2 GALM GALNS GALNT12 GAS6 GATM GBA1 GCLC GGCT GINS1 GM2A GPATCH4 GPC4 GPD1L GPNMB GPR34 GSN GTSE1 HADH HCST HEATR3 HFE HJURP HMBS HMGN3 HPCAL1 HSD17B12 HSD17B4 HSD3B7 HSPB1 HSPD1 IARS1 IDH1 IQSEC1 ITGA6 ITGB1BP1 ITGB2 ITGB3BP KHK KIAA0930 KIF11 KIF16B KIF20A KIF2C KIF4A KLHDC8B KPNA2 LAMB2 LAMP1 LDHB LGALS3BP LGMN LILRB5 LIMA1 LIPA LMAN1 LONP1 LPL LRP11 LSM2 LXN LY96 MAF MAOA MARCO MBTPS2 MCM4 MCM6 MDH1 MERTK METTL1 MGLL MGMT MGST2 MGST3 MIPEP MITF MKI67 MMD MND1 MORF4L2 MPI MPND MPV17 MRC2 MRPL1 MRPL17 MRPL3 MRPS18B MRPS35 MRTO4 MS4A6A MSMO1 MSR1 MT1E MTAP MTHFD1 MYBL2 MYL9 MYO1D MYO1E MYO7A NCAPG NCAPH NCLN NDC80 NDUFS7 NDUFS8 NDUFV1 NEK2 NEK6 NEU1 NHLRC3 NIT2 NLN NME4 NR1H3 NRP1 NRP2 NUPR1 NUSAP1 OSBPL1A PAICS PARVG PCCB PCYOX1 PEBP1 PECR PEMT PEPD PGM2 PHB1 PHPT1 PIEZO1 PIR PKMYT1 PLA2G15 PLAU PLBD1 PLD3 PLK1 PLTP PLXNA1 PMP22 PNPO POGLUT3 PON2 PPA2 PPM1H PPT1 PRDX4 PRIM1 PRKACB PRKDC PRXL2B PSEN2 PTMS PTPRO PTTG1 PYGL QDPR RAD51 RAD51AP1 RAD51C RASSF4 RBM19 RCAN1 RHOBTB2 RNH1 RPS6KA2 RRAGD SCARB1 SCARB2 SCCPDH SCIN SCN1B SCP2 SDC2 SDC3 SERPINI1 SESN1 SHCBP1 SIGLEC1 SIL1 SLC11A2 SLC1A3 SLC1A4 SLC25A10 SLC27A1 SLC29A3 SLC2A5 SLC2A8 SLC37A4 SLC38A6 SLC39A11 SLC40A1 SLC67A1 SLC7A8 SLC9A9 SLCO2B1 SLCO4A1 SNRNP25 SNX24 SNX5 SORBS3 SORD SPR SPRED1 SPRY2 SPRYD7 SQLE SRPK2 SRPRB STAB1 STEAP3 STMN1 STOM SUCLG2 SUCNR1 SUMF1 SYK SYS1 TBC1D5 TCEAL1 TDRD3 TEX2 TEX264 TFRC TGM2 TIMM21 TK1 TM4SF19 TM7SF3 TMC6 TMED3 TMEM106C TMT1B TNNI2 TNS3 TOB1 TOMM40 TOP2A TPCN1 TPX2 TRAP1 TREM2 TRIM47 TRPM2 TRPV2 TSPAN4 TTC39B TTK TTYH3 TUBA1A TUBA1B TUBA1C TUBB TUBGCP5 TYMS UBASH3B UCHL1 UNC13B UNG UQCC2 UROS VAC14 VAMP8 VAT1 VEGFB VWA5A WDR7 WFS1 ZWINT
Column: mmc4.xlsx-Published_Differentiation_Sets-DongEtAl2013_Macrophage_Associated
Caption: and bystander monocytes (q < 0.05) of which 276 changed by >30% (Figure 5A; **Table S4**)  Table S4. Differential Expression Results of Infected Versus Bystander Monocytes, In Vivo, at DPI 5–8, Related to Figure 5Log fold-change, p-values, and q-values for differential expression tests comparing gene expression levels between infected and bystander monocytes in late EVD. Also includes annotations of whether each gene is associated with macrophage differentiation or interferon response. Subsequent tabs specify the published gene lists associated with in vitro macrophage differentiation that were used for gene set enrichment, as well as the contingency tables and hypothesis tests associated with each enrichment test

Genes (249): A4GALT ABHD5 ADAM8 ADORA2A AHRR AKAP17A AKNA AKT3 ALOX5 ANTXR2 APOBEC3A ARAP3 ARHGAP27 ARRDC2 ATG13 BACH1 BMF BTG1 BTG2 CALCRL CAPN2 CASP8 CCR2 CD2 CD3D CD44 CD69 CDKN1C CDKN2D CEBPD CFP CHST2 CLDND1 CLEC4D CLEC4E CLK1 CLK4 CREM CRISPLD2 CSF2RA CSF3R CSRNP1 CST7 CXCL10 CXCL2 CXCL3 CXCR4 CYTIP DAPP1 DDIT4 DENND5A DGAT2 DGKA DNM2 DSE ECE1 EEIG2 ELF4 ELK3 EPB41L3 EPSTI1 EREG ETS1 FAM110A FAM193B FCAR FGL2 FLOT1 FMNL1 FOSB FOSL2 FOXO1 FOXO4 FPR1 FPR2 FRY FYN GCH1 GK GLT1D1 GNLY GPCPD1 GPR132 GPR160 GPR162 GPR183 GPR35 GPSM3 GZMB HERC5 HERC6 HIF1A HIP1 HIVEP1 HIVEP2 HLA-DQB1 HPSE ICAM3 IDO1 IFI44L IFIT1 IFIT2 IFIT3 IL1B IL1R2 IL7R IRAK2 IRF1 IRF7 IRF9 ISG15 ISG20 KCNJ15 KYNU LBH LDB1 LRRK2 MARCKSL1 MCM7 MEFV MET MX1 MX2 MXD1 MYO1G NAMPT NCF2 NCOA4 NFE2 NFIL3 NFKB1 NFKB2 NFKBIZ NLRP1 NLRP12 NOD2 NOTCH1 NR4A2 NUAK2 NUP98 NXF1 OAS1 OAS2 OAS3 OASL OLR1 ORAI2 OSM PADI2 PALLD PBX2 PDE4B PDLIM7 PEDS1 PF4 PHF1 PIK3R5 PLAC8 PLSCR1 POU2F2 PPP1R18 PRDM1 PRDM8 PRMT2IP PSMB9 PTGER2 PTGS2 PTPRC R3HDM4 RARA RASSF5 RFFL RGL2 RGS2 RHBDD2 RIGI RSAD2 RUNX3 S100A12 S100A2 S100A8 S100P S1PR4 SAMD9 SAMSN1 SAT1 SELL SEMA4D SERPINA1 SERPINB2 SERPINB9 SIK3 SIPA1L1 SKIL SLC22A4 SLC25A37 SLC26A6 SLC43A2 SLC44A1 SLC46A2 SLCO3A1 SMCHD1 SMOX SOD2 SORL1 SPOCK2 SRGN SRSF3 ST8SIA4 STARD10 STK24 STK38L STX11 STX6 SVIL TAMALIN TCF7 TCP11L2 TES TGIF1 TIMP1 TIPARP TLE4 TMEM51 TNFAIP3 TNFAIP6 TNFSF10 TNIP1 TPST1 TRAF1 TREM1 TRIM22 TRIM25 TSC22D3 TSPYL2 UBE2D3 USP3 VCAN VDR VEGFA VMO1 VNN1 VNN2 VRK2 WAS XAF1 YPEL3 YPEL5 ZFP36
Column: mmc4.xlsx-Published_Differentiation_Sets-DongEtAl2013_Monocyte_Associated

Genes (2450): AAAS AAMP AARS1 AARS2 AASDH AASDHPPT ABCA3 ABCC3 ABCC5 ABCD3 ABCD4 ABCE1 ABCF2 ABHD12 ABHD18 ABI3 ABR ACAA2 ACAD9 ACADM ACADS ACADVL ACBD6 ACER3 ACLY ACO2 ACOT13 ACOT8 ACOX1 ACP2 ACP6 ACSF2 ACSF3 ACSS2 ACTL6A ACTR10 ACTR1B ACTR3 ACTR8 ACVRL1 ADA2 ADAM10 ADAM28 ADAM9 ADAMDEC1 ADAP2 ADCK1 ADCK5 ADD1 ADI1 ADK ADSL AFG1L AGAP2 AGK AGL AGPS AHCYL1 AHCYL2 AHRR AHSA1 AIFM1 AIFM2 AIMP2 AK3 AKAP1 AKAP10 AKAP11 AKIP1 AKR1B1 AKR7A2 ALAD ALCAM ALDH16A1 ALDH18A1 ALDH2 ALDH3A2 ALDH5A1 ALDH9A1 ALDOC ALG1 ALG11 ALG12 ALG5 ALG6 ALG8 ALKBH3 ALKBH6 ALKBH7 ALKBH8 ALPK1 AMT ANAPC1 ANAPC11 ANAPC13 ANAPC16 ANAPC4 ANAPC5 ANGEL1 ANGEL2 ANKFY1 ANKMY2 ANKRD27 ANKRD46 ANKRD50 ANKZF1 ANO10 ANO6 ANP32A ANXA11 ANXA2 ANXA4 ANXA6 AP1B1 AP1S1 AP2A2 AP2B1 AP2M1 AP2S1 AP3D1 AP3M1 AP3M2 AP4M1 AP5M1 APBA3 APEH APEX2 API5 APIP APOL2 APOOL APPBP2 APTX ARCN1 ARFGAP2 ARFIP1 ARFIP2 ARFRP1 ARG2 ARHGAP10 ARHGAP12 ARHGAP18 ARHGAP25 ARHGAP35 ARHGAP5 ARHGEF10L ARHGEF11 ARHGEF3 ARHGEF9 ARL1 ARL13B ARL14EP ARL15 ARL2 ARL5A ARL6 ARMC10 ARMC7 ARMCX2 ARMCX5 ARRB1 ARSA ARSB ARV1 ARVCF ASAH1 ASB7 ASCC1 ASCC3 ASF1A ASF1B ASNSD1 ASPSCR1 ASRGL1 ASXL2 ATAD1 ATF2 ATG2B ATG4A ATG4C ATG7 ATL3 ATM ATP11C ATP13A1 ATP2C1 ATP5F1A ATP5IF1 ATP5MC1 ATP5MC3 ATP5PB ATP5PD ATP5PF ATP6AP1 ATP6AP2 ATP6V0A1 ATP6V0A2 ATP6V1A ATP6V1D ATP6V1H ATP7A ATP8B4 ATPAF2 ATRIP ATRN AUH AVEN B3GALNT1 B3GALNT2 B3GALT9 B3GLCT B3GNT8 B4GAT1 BABAM1 BATF BATF2 BAX BAZ1B BBS2 BBS4 BCAP31 BCAT2 BCCIP BCKDK BCS1L BDH2 BECN1 BET1 BEX3 BLNK BLTP2 BLVRA BLVRB BMP2K BNIP3 BOD1 BOLA1 BORA BPNT1 BRF2 BRIX1 BROX BSCL2 BSG BTBD10 BTBD8 BTF3L4 BTN3A3 BTRC BUD13 BZW2 C14orf93 C16orf86 C19orf12 C19orf47 C1GALT1C1 C1QBP C1QC C1orf162 C1orf174 C2CD2 C2CD5 C2orf42 C3 C3AR1 C6orf120 C7orf25 C8orf33 CAAP1 CAB39 CAB39L CACYBP CADM1 CALHM2 CALR CALU CAMK1 CAMSAP2 CAND1 CANX CAP1 CAPG CAPRIN1 CARD6 CARD9 CARM1 CARMIL1 CARS1 CASP8AP2 CAT CBL CBLB CBR1 CBR4 CBX5 CBY1 CC2D1A CCDC107 CCDC112 CCDC14 CCDC149 CCDC152 CCDC167 CCDC191 CCDC22 CCDC25 CCDC28A CCDC34 CCDC43 CCDC47 CCDC66 CCDC88A CCHCR1 CCL2 CCM2 CCNA2 CCNB1 CCNB2 CCNG1 CCPG1 CCS CCT3 CCT4 CCT5 CCT6A CCT7 CCT8 CD14 CD163 CD163L1 CD164 CD180 CD22 CD274 CD36 CD38 CD40 CD52 CD63 CD68 CD81 CD84 CD9 CD99L2 CDC123 CDC16 CDC23 CDC25B CDC42BPB CDC50A CDCA7L CDCA8 CDIPT CDK10 CDK14 CDK19 CDK4 CDK5 CDK5RAP1 CDK5RAP2 CDK5RAP3 CDK8 CDKAL1 CDKN2AIP CELF6 CENPB CENPH CENPO CENPQ CENPU CEP104 CEP120 CEP20 CEP250 CEP290 CEP350 CEP57 CEP57L1 CEP89 CEPT1 CERS5 CETN2 CETN3 CFAP36 CFAP97 CFDP1 CFL2 CHCHD3 CHCHD5 CHCHD6 CHCHD7 CHD1L CHEK2 CHID1 CHIT1 CHM CHMP2A CHMP5 CHST12 CHUK CIAO1 CIAO2A CIAO2B CILK1 CIZ1 CKAP5 CLCC1 CLCN5 CLEC10A CLIC4 CLK2 CLPB CLPP CLPX CLTA CLTC CMAS CMC1 CMKLR1 CMPK1 CMTM7 CMTR2 CNOT7 CNP COA4 COA6 COA7 COASY COG2 COG4 COG6 COLGALT1 COMMD1 COMMD10 COMMD2 COMMD4 COPB2 COPG1 COPG2 COPS5 COPS7A COPZ1 COQ5 COQ6 COQ8B CORO1B CORO2A COX10 COX11 COX15 COX16 COX18 COX5A COX6C COX7A2 COXFA4 CPAP CPM CPNE8 CPQ CPSF2 CPSF3 CPSF4 CPT1A CPT2 CPTP CRAT CREB1 CREB3 CREB3L4 CREBL2 CRELD1 CRELD2 CRYL1 CSE1L CSF1R CSNK1G1 CSNK2A1 CSRP1 CSTB CSTF1 CSTF2 CTCF CTNNA1 CTPS2 CTR9 CTSA CTSB CTSC CTSD CTSH CTSL CTSO CTSZ CTTN CUEDC1 CUEDC2 CUL1 CUL2 CUL4A CUL7 CUL9 CXXC1 CYB561D2 CYB5A CYB5B CYB5D2 CYP20A1 CYP2R1 D2HGDH DAD1 DALRD3 DAP3 DAPK1 DARS1 DBI DBR1 DCAF11 DCAF4 DCAF6 DCLRE1A DCLRE1B DCP1B DCTD DCTN1 DCTN2 DCUN1D5 DDB1 DDHD2 DDX1 DDX23 DDX28 DDX31 DDX46 DDX50 DDX60 DEAF1 DECR1 DECR2 DEGS1 DENND4C DERA DERL2 DFFA DGCR8 DGKH DGLUCY DGUOK DHDDS DHDH DHODH DHRS1 DHRS3 DHRS7B DHX16 DHX32 DHX33 DHX58 DICER1 DIPK1A DLAT DLD DLEU7 DMAC2 DMXL1 DMXL2 DNAAF10 DNAAF2 DNAAF5 DNAI3 DNAJC10 DNAJC11 DNAJC13 DNAJC17 DNAJC19 DNAJC21 DNAJC25 DNAJC28 DNAJC9 DNAL4 DNASE2 DNM1L DNMT1 DNMT3A DNPEP DOCK1 DOCK4 DOK1 DOK2 DOLK DOLPP1 DPH2 DPH6 DPH7 DPP3 DPP4 DPP7 DPP8 DPY19L4 DPY30 DPYSL2 DRAM1 DRC10 DRC9 DSN1 DSTN DTX2 DUS2 DUSP23 DYNC1I2 DYNC2I2 DYNLL1 DYNLRB1 DYRK2 DZIP1L DZIP3 EBAG9 ECHDC1 ECHS1 ECI1 ECI2 EDEM2 EDEM3 EEA1 EED EEF1AKMT1 EEF2K EFTUD2 EGFL7 EHMT2 EI24 EIF2AK4 EIF2B2 EIF2B3 EIF2B4 EIF2B5 EIF2S1 EIF2S2 EIF3B EIF4G1 EIF4G3 EIPR1 ELAC1 ELAC2 ELP1 ELP3 ELP5 EMC2 EMC7 EMC8 EMC9 EMG1 EML2 ENGASE ENOX2 EPHB2 EPRS1 EPS8L1 ERAL1 ERGIC2 ERLEC1 ERLIN1 ERLIN2 ERMARD ERMP1 ESD ESYT1 ETFA ETFB ETFDH ETNK1 ETV5 EVC2 EVL EXOC1 EXOC5 EXOC6 EXOSC3 EXOSC5 EXOSC7 EXOSC8 EXOSC9 EXT2 EXTL2 EYA3 FAAP100 FAH FAHD1 FAIM FAM111A FAM114A1 FAM114A2 FAM120B FAM135A FAM149B1 FAM162A FAM219A FAM220A FAM234A FAM32A FAM3A FAM3C FAM50A FAM50B FAM81A FAM89A FAN1 FANCE FANCM FAR2 FARSA FARSB FASTK FASTKD1 FASTKD4 FBH1 FBP1 FBXL19 FBXO10 FBXO25 FBXO38 FBXO8 FBXW9 FCER1G FCF1 FCGR1A FCGRT FCHO2 FDXR FEM1B FEZ2 FH FIG4 FIGNL1 FIRRM FKBP15 FKBP2 FKBP3 FKBP4 FKBP9 FKTN FLAD1 FLNB FLVCR2 FLYWCH2 FMNL2 FN1 FN3KRP FNDC3A FOXRED1 FOXRED2 FPR3 FRRS1 FRYL FSAF1 FTL FTO FTSJ3 FUCA1 FUCA2 FUNDC1 FUOM FUZ FXR2 FYB1 FYRD1 G3BP1 GAA GABPA GADD45GIP1 GALE GALK2 GALM GALNT1 GALNT11 GALNT12 GALNT2 GALNT7 GANAB GANC GARRE1 GART GATAD1 GATB GATM GBA1 GBE1 GBF1 GBP2 GCFC2 GCLC GDAP2 GDE1 GEMIN5 GEN1 GET3 GFM2 GFUS GGA3 GGACT GGCT GHDC GHITM GIMAP4 GIMAP6 GIMAP7 GIMAP8 GIN1 GLA GLB1 GLE1 GLG1 GLMP GLOD4 GLRX GLT8D1 GLYR1 GM2A GMNN GMPPA GMPPB GMPR2 GMPS GNB4 GNPAT GNPDA1 GNPTAB GNPTG GNS GOLGA1 GOLGA3 GOLGA5 GOLIM4 GOLPH3 GORAB GOT1 GPAA1 GPAM GPATCH1 GPATCH11 GPC4 GPD1L GPD2 GPHN GPKOW GPN3 GPNMB GPR107 GPR137B GPR141 GPR34 GPRASP2 GPS1 GPX4 GRAMD4 GRAP GRN GRSF1 GRWD1 GSAP GSDME GSKIP GSN GSPT2 GSR GSS GSTCD GSTZ1 GTF2A2 GTF2E1 GTF2E2 GTF2H3 GTF2H4 GTF3A GTF3C3 GTF3C4 GTF3C5 GTPBP10 GUF1 H6PD HABP4 HACD1 HACD3 HACE1 HACL2 HADH HADHA HADHB HARS1 HARS2 HAUS1 HAUS7 HAX1 HCST HDAC2 HDAC3 HDAC6 HDDC2 HDGFL2 HDHD3 HDHD5 HDLBP HEATR3 HEATR5A HEATR5B HEATR6 HECTD1 HECTD3 HEMK1 HERC4 HEXA HEXB HEXD HFE HGF HIBCH HIF1AN HIKESHI HINT2 HINT3 HK1 HLTF HM13 HMG20A HMG20B HMGCL HMGCR HMMR HMOX2 HNRNPAB HNRNPLL HOMEZ HPCAL1 HPS1 HPS4 HS2ST1 HSBP1L1 HSD17B12 HSD17B4 HSD17B7 HSD3B7 HSDL2 HSP90B1 HSPA4 HSPA8 HSPD1 HSPH1 HTATSF1 HTRA2 HVCN1 HYI IAH1 IARS1 IARS2 IBTK ICA1 ICE2 ICMT IDE IDH1 IDH2 IFFO1 IFI16 IFI6 IFRD2 IFT27 IFT38 IFT43 IFT46 IFT70A IGFLR1 IGSF6 IL4I1 ILK IMMP1L IMMT IMP4 IMPACT IMPDH2 INCENP ING4 INIP INO80E INPP5F INTS13 INTS14 INTS2 INTS4 INTS7 INTS9 INTU INVS IPO13 IPO9 IQCB1 IQGAP2 IRF2 IRF3 IRF5 ITFG1 ITFG2 ITGA6 ITPR1 ITPR2 ITSN1 IVD JADE3 JAGN1 JKAMP JOSD2 JPT2 JRK JRKL KAT14 KBTBD3 KCTD3 KCTD5 KDELR1 KDELR2 KDM1A KDSR KEAP1 KIAA0513 KIAA0930 KIAA2013 KIF16B KIF1C KIF2C KIFAP3 KLHDC2 KLHDC3 KLHDC8B KLHL12 KLHL5 KLHL7 KLHL8 KLHL9 KNOP1 KPNB1 KRABD3 KRCC1 KRI1 KRIT1 KRTCAP2 KYAT3 L3MBTL2 LACC1 LACTB2 LAMB2 LAMC1 LAMP1 LAMP2 LAMTOR2 LARGE1 LARP4 LARS1 LARS2 LAS1L LASP1 LCMT1 LDAF1 LDHB LENG1 LEPROTL1 LGALS3 LGALS3BP LIAS LIG1 LILRB4 LILRB5 LIMK1 LIN7B LLGL1 LMAN1 LMAN2 LMBRD1 LMBRD2 LMNB2 LNPK LONP1 LPCAT2 LPL LPXN LRCH1 LRPAP1 LRPPRC LRRC20 LRRC28 LRRC41 LRRC42 LRRC47 LRRC8D LRRCC1 LSM14B LSM2 LSM4 LTAP1 LTBP3 LXN LY96 LYPLA2 LYPLAL1 LYSMD1 LYSMD2 LYSMD4 LZIC LZTS2 M6PR MACROH2A1 MAD1L1 MAF MAGED1 MAGED2 MAGOH MAGOHB MAK16 MAN1A1 MAN1B1 MAN2B2 MANEA MAOA MAP3K7 MAPKAP1 MAPKAPK5 MAST2 MAT2B MAVS MBD3 MBD4 MBD5 MCCC2 MCFD2 MCM2 MCM3 MCM6 MCMBP MCRS1 MCTS1 MCU MCUR1 MDFIC MDH1 ME2 MEA1 MEAF6 MEAK7 MECR MED7 MED8 MEGF9 MERTK MESD METTL1 METTL13 METTL14 METTL17 METTL18 METTL4 METTL5 MFAP1 MFAP3 MFSD1 MFSD11 MGAT1 MGAT4A MGLL MGME1 MGMT MGST2 MGST3 MICOS13 MICU1 MIEF1 MIEF2 MINDY2 MIPEP MITD1 MITF MIX23 MKKS MKNK1 MLEC MLH1 MLST8 MLX MMAA MMD MMP14 MMP9 MMUT MNAT1 MON1A MORC2 MORC4 MORN2 MPC1 MPG MPHOSPH10 MPHOSPH8 MPI MPND MPV17 MPZL1 MR1 MRC2 MRE11 MRFAP1L1 MRPL11 MRPL13 MRPL15 MRPL17 MRPL18 MRPL19 MRPL21 MRPL24 MRPL35 MRPL36 MRPL37 MRPL38 MRPL39 MRPL4 MRPL41 MRPL42 MRPL44 MRPL46 MRPL51 MRPL52 MRPL58 MRPS18B MRPS18C MRPS23 MRPS30 MRPS31 MRPS34 MRPS9 MS4A4E MSANTD4 MSH2 MSH3 MSR1 MSRB2 MTAP MTCH2 MTERF1 MTERF2 MTERF3 MTERF4 MTF2 MTFR1 MTFR1L MTG2 MTHFD1 MTHFD2 MTIF2 MTIF3 MTM1 MTMR4 MTNAP1 MTO1 MTOR MTR MTX1 MTX2 MUS81 MVB12A MYBBP1A MYDGF MYL6B MYO18A MYO1C MYO1D MYO1E MYO5A MYO7A MYO9A MYOF N4BP2L2 NAA10 NAA20 NADK NAE1 NAGK NAGPA NANP NARS1 NARS2 NAT1 NAXD NAXE NBAS NBN NBR1 NCAPD2 NCAPG2 NCBP1 NCBP2 NCBP3 NCDN NCF4 NCKAP1L NCKIPSD NCOA5 NCSTN NDC1 NDFIP1 NDRG3 NDUFA10 NDUFAB1 NDUFAF1 NDUFAF4 NDUFAF8 NDUFB4 NDUFB5 NDUFB8 NDUFB9 NDUFS1 NDUFS2 NDUFS3 NDUFS4 NDUFS6 NDUFS7 NDUFS8 NDUFV1 NDUFV3 NECAP2 NEDD1 NEIL2 NEK3 NEK6 NEK7 NEK9 NELFB NELFCD NENF NEU1 NF2 NFE2L1 NFS1 NFYB NHLRC3 NIFK NIPA2 NISCH NIT2 NLE1 NLN NLRX1 NME2 NMRAL1 NMT1 NNT NOC2L NOC3L NOD1 NOL6 NOL8 NOP16 NOP56 NOP9 NOSIP NOXA1 NPC1 NPC2 NPHP3 NPL NPM3 NPRL2 NPTN NQO1 NQO2 NR1H3 NRP1 NRP2 NSDHL NSF NSL1 NSMCE4A NSUN5 NT5DC1 NT5DC2 NTHL1 NUCB1 NUDCD1 NUDCD2 NUDT1 NUDT16 NUDT22 NUDT5 NUDT9 NUP107 NUP133 NUP205 NUP37 NUP42 NUP62 NUP85 OARD1 OAS1 OBI1 OCIAD1 OGFOD1 OGFOD2 OMA1 OPLAH OPRL1 ORC3 ORC5 ORMDL1 OSBPL11 OSBPL1A OSBPL3 OSGEP OSTF1 OSTM1 OTUD6B OXNAD1 P2RX4 P2RY6 P3H1 P4HA1 P4HB PACC1 PACS2 PAFAH2 PAIP1 PAK1IP1 PALLD PAN2 PANK3 PANK4 PAOX PAPSS1 PARG PARP1 PARP10 PARP11 PARP3 PARP4 PARVG PBDC1 PBRM1 PCCA PCCB PCED1A PCK2 PCMT1 PCNA PCTP PCYOX1 PCYT2 PDCD2L PDCD7 PDCL PDE3B PDF PDHA1 PDHB PDHX PDIA4 PDIA6 PDK4 PDSS1 PDXDC1 PELI3 PELP1 PEPD PES1 PEX1 PEX10 PEX13 PEX3 PEX6 PEX7 PFDN6 PGAP3 PGAP6 PGD PGM2 PGM3 PGPEP1 PHAX PHB1 PHC1 PHF23 PHF6 PHKB PHPT1 PHYH PIAS4 PIBF1 PIGC PIGF PIGG PIGK PIGM PIGN PIGP PIGV PIGY PIH1D1 PIK3C3 PIK3R4 PINK1 PIP4K2C PIR PITHD1 PITRM1 PJA1 PLA2G4C PLA2G7 PLCB3 PLCD1 PLD1 PLD3 PLEKHA1 PLEKHH3 PLEKHJ1 PLGRKT PLIN2 PLK4 PLOD1 PLOD3 PLRG1 PLTP PLXNA1 PMM2 PMP22 PMS1 PNMA1 PNPLA7 PNPO POC1A POC5 POGLUT1 POLA2 POLB POLD1 POLD2 POLDIP2 POLK POLR1E POLR2B POLR2G POLR2H POLR3C POLR3D POLR3H POMGNT1 PON2 POP4 POP7 POR POT1 PPA2 PPARGC1B PPAT PPFIBP2 PPIB PPIC PPID PPIE PPIH PPIL3 PPIP5K2 PPM1G PPM1H PPM1K PPM1M PPME1 PPOX PPP1CC PPP1R21 PPP1R8 PPP2CB PPP2R5D PPP3CB PPP5C PPP6R2 PRDX1 PRDX3 PRDX4 PREB PREP PREPL PRIMPOL PRKACB PRKAG1 PRKDC PRMT1 PRMT2 PRMT3 PRMT5 PRMT7 PRPF31 PRPF39 PRPF40B PRPF6 PRPS1 PRPS2 PRPSAP2 PRR14L PRRC1 PRX PRXL2A PRXL2B PSAP PSEN2 PSMA4 PSMA6 PSMB5 PSMC2 PSMC3IP PSMD1 PSMD10 PSMD14 PSMD2 PSMD3 PSME3IP1 PSMG1 PSMG3 PTCD2 PTCD3 PTDSS2 PTER PTGES2 PTGR3 PTPA PTPMT1 PTPN13 PTPN9 PTPRO PTRH1 PTRH2 PTTG1IP PUM3 PURA PUS7 PUS7L PWP1 PWWP2A PXMP4 PYGB PYGO2 PYM1 QRSL1 R3HCC1 RAB10 RAB11A RAB11FIP3 RAB13 RAB3GAP2 RAB5C RAB6A RAB9A RABEP1 RABEPK RABGGTA RABGGTB RABL3 RAD17 RAD50 RAD51AP1 RAD51C RAD52 RALB RAP1GDS1 RARS1 RASSF4 RBAK RBBP5 RBBP7 RBFOX2 RBM10 RBM12B RBM28 RBM41 RBM42 RBM45 RBM6 RCAN1 RCBTB1 RCBTB2 RCN1 RCN2 RDH10 RDX RECQL REEP3 REEP5 RELCH RENBP RER1 RETSAT REXO2 REXO4 RFC2 RFC4 RFT1 RGL1 RGL2 RHBDD3 RHOBTB1 RHOBTB2 RHOT1 RIC8A RIC8B RIGI RIN2 RING1 RIOX2 RMDN1 RMDN3 RMI1 RMND1 RMND5B RMP64 RNASE6 RNASEH2B RNASEL RNF113A RNF121 RNF123 RNF13 RNF130 RNF135 RNF14 RNF146 RNF170 RNF187 RNF20 RNF214 RNF220 RNF25 RNF34 RNF5 RNFT1 RNGTT ROCK2 RPA2 RPA3 RPE RPF2 RPN2 RPP25L RPP30 RPP40 RPS6KA1 RPS6KA2 RPS6KA3 RPS6KC1 RPUSD1 RPUSD2 RPUSD3 RRAGA RRAGB RRAGD RRM1 RRP1 RRP1B RRP7A RRP9 RSBN1L RSPH3 RSRC1 RTCA RTCB RTL10 RTP4 RUFY1 RUNDC1 RUSC1 RUVBL2 RWDD2A RWDD2B RWDD4 RXRB SAC3D1 SACM1L SAE1 SAMD9L SAMHD1 SAMTOR SANBR SAP30 SASH1 SASS6 SAYSD1 SCAMP1 SCAMP2 SCAMP3 SCAP SCARB1 SCARB2 SCCPDH SCO1 SCP2 SCRIB SCRN3 SCYL3 SDAD1 SDC2 SDC3 SDCBP SDCCAG8 SDF2L1 SDF4 SDHB SEC11C SEC13 SEC23A SEC23IP SEC61A1 SEL1L SEL1L3 SELENOH SELENOP SENP8 SEPHS1 SERAC1 SERBP1 SERGEF SERINC5 SETX SF3A3 SF3B3 SGK3 SGPL1 SGPP1 SGTB SH3BP5L SH3PXD2B SHMT1 SHMT2 SHPRH SIL1 SIPA1 SIRT2 SIRT5 SKA2 SKAP2 SKIC3 SKIC8 SKP2 SLC11A2 SLC12A4 SLC15A3 SLC17A5 SLC1A3 SLC1A5 SLC25A1 SLC25A11 SLC25A20 SLC25A22 SLC25A24 SLC25A40 SLC25A5 SLC26A11 SLC27A1 SLC29A3 SLC2A5 SLC2A8 SLC30A5 SLC30A6 SLC30A7 SLC30A9 SLC31A1 SLC31A2 SLC35A1 SLC35A5 SLC35B3 SLC35B4 SLC35F5 SLC35F6 SLC35H1 SLC37A4 SLC38A10 SLC38A6 SLC38A9 SLC39A10 SLC39A11 SLC39A13 SLC39A7 SLC39A9 SLC44A1 SLC46A1 SLC47A1 SLC4A1AP SLC4A2 SLC50A1 SLC52A2 SLC5A6 SLC61A1 SLC66A1 SLC67A1 SLC67A2 SLC71A2 SLC7A8 SLC9A9 SLCO2B1 SLF2 SLFN12L SLIRP SMAD2 SMARCAD1 SMARCB1 SMARCD2 SMARCE1 SMC1A SMC2 SMC6 SMCO4 SMG9 SMIM14 SMIM29 SMPD1 SMS SMUG1 SMYD3 SMYD4 SMYD5 SNAP23 SNAP47 SNAPC3 SNAPC4 SND1 SNF8 SNRNP48 SNRPD3 SNX10 SNX11 SNX12 SNX13 SNX14 SNX17 SNX19 SNX2 SNX27 SNX3 SNX4 SNX5 SNX6 SNX8 SOAT1 SOD1 SORBS3 SPART SPATA33 SPCS1 SPDEF SPG11 SPG21 SPHK2 SPICE1 SPOP SPOUT1 SPR SPRED1 SPRING1 SPRYD3 SPRYD7 SPTAN1 SPTLC1 SQLE SRBD1 SREBF2 SRFBP1 SRI SRP54 SRP9 SRPRB SRRD SSBP1 SSNA1 SSR1 SSR3 SSR4 SSRP1 ST14 ST6GALNAC4 ST6GALNAC6 ST7 STAB1 STAC3 STAG1 STAM2 STAMBP STARD13 STARD7 STAT1 STAT2 STC2 STIP1 STK25 STMN1 STOM STOML1 STRADA STRN STT3B STX18 STX2 STX3 STX7 SUCLA2 SUCLG1 SUFU SUGT1 SUMF1 SUPT20H SURF1 SUV39H2 SYK SYT11 TADA3 TAF5 TAF6L TAOK2 TARBP2 TARS1 TASOR TBC1D1 TBC1D10C TBC1D13 TBC1D14 TBC1D19 TBC1D2 TBC1D20 TBC1D2B TBC1D4 TBC1D5 TBC1D9B TBCCD1 TBCD TBL2 TBL3 TCAIM TCEAL1 TCEAL4 TCEAL9 TCEANC2 TCHP TCP1 TCP11L1 TCTN3 TDG TDP2 TDRD3 TDRD7 TEC TECR TESK1 TEX10 TEX2 TFB1M TFCP2 TFEB TFEC TFPT TGDS TGFBI TGFBR2 TGFBRAP1 TGM2 TGS1 THAP11 THAP12 THAP7 THBS3 THOC3 THOC5 THOC6 THOC7 THOP1 THRAP3 THYN1 TIA1 TIGD2 TIGD7 TIMCC TIMELESS TIMM21 TIMM44 TIMM8A TIMMDC1 TIPE2 TIPRL TK1 TK2 TLR6 TLR8 TM2D1 TM4SF19 TM6SF1 TM7SF3 TM9SF2 TMA16 TMBIM6 TMCO1 TMED10 TMED3 TMEM106B TMEM126B TMEM128 TMEM134 TMEM138 TMEM14B TMEM161A TMEM168 TMEM18 TMEM192 TMEM203 TMEM208 TMEM222 TMEM223 TMEM250 TMEM254 TMEM258 TMEM33 TMEM35B TMEM38B TMEM50B TMEM51 TMEM60 TMEM62 TMEM68 TMEM86A TMEM9 TMIGD3 TMLHE TMTC3 TMX2 TMX3 TNFRSF14 TNFSF12 TNIK TNNI2 TNPO1 TNPO2 TNPO3 TNS3 TOMM40 TOMM70 TOPBP1 TPCN1 TPRKB TPST1 TRAF2 TRAFD1 TRAM1 TRAPPC11 TRAPPC12 TRAPPC3 TRAPPC6B TREM2 TRERF1 TRIM27 TRIM37 TRIM5 TRIM6 TRIP10 TRIP11 TRIP6 TRIT1 TRMT11 TRMT112 TRMT13 TRMT1L TRMT61B TRMU TRNAU1AP TRPC4AP TRPM2 TRPM7 TRPT1 TRPV2 TRUB2 TSFM TSLIG1 TSLIG3A TSN TSNAX TSPAN13 TSPAN17 TSPAN3 TSPAN31 TSPAN4 TSR1 TSR2 TSR3 TST TTC1 TTC12 TTC23 TTC27 TTC3 TTC31 TTC5 TTC8 TTC9C TTF2 TTI1 TTK TTLL1 TTLL12 TUBA1C TUBB TUBG1 TUFM TULP4 TUT1 TWF2 TXLNA TXNDC16 TXNDC9 TXNL1 TXNRD1 UACA UBA3 UBA5 UBAC1 UBE2E2 UBE2Q1 UBE2V2 UBE3B UBE3C UBTF UCHL1 UCHL3 UCN UCP2 UEVLD UFC1 UFL1 UFSP2 UGDH UGGT1 UGP2 UHMK1 ULK3 UMAD1 UMPS UNC13B UNC50 UNC93B1 UNG UPF3A UQCC1 UQCC2 UQCRB UQCRC1 UQCRC2 URB1 URB2 URI1 UROD UROS USO1 USP19 USP21 USP28 USP39 USP40 USP45 USP5 USP54 UTP14A UTP15 UTP18 UTP25 UTP6 VAC14 VAMP4 VAMP8 VARS2 VAT1 VBP1 VDAC1 VDAC3 VEGFB VIPAS39 VIRMA VKORC1L1 VMO1 VPS16 VPS25 VPS26C VPS29 VPS33A VPS36 VPS39 VPS41 VPS45 VPS4A VPS50 VPS52 VPS54 VPS72 VPS8 VRK3 VTA1 VTI1B VWA5A VWA8 WASHC3 WASHC4 WASHC5 WDFY4 WDR11 WDR18 WDR19 WDR24 WDR25 WDR3 WDR36 WDR41 WDR44 WDR46 WDR5 WDR53 WDR7 WDR70 WDR83 WDR83OS WDSUB1 WFS1 WRN WRNIP1 WWC2 XPC XPO1 XPO7 XPOT XRCC5 YARS1 YARS2 YEATS4 YIF1A ZBED1 ZBTB14 ZBTB22 ZBTB24 ZBTB38 ZBTB40 ZBTB45 ZBTB47 ZC3H14 ZC3H7B ZCCHC9 ZCRB1 ZDHHC12 ZDHHC13 ZDHHC14 ZDHHC16 ZDHHC4 ZDHHC6 ZFP62 ZFP90 ZFYVE19 ZFYVE21 ZFYVE26 ZFYVE9 ZKSCAN5 ZMAT2 ZMAT3 ZMPSTE24 ZMYM3 ZMYM4 ZMYND11 ZMYND19 ZNF121 ZNF133 ZNF140 ZNF146 ZNF148 ZNF155 ZNF160 ZNF177 ZNF181 ZNF184 ZNF197 ZNF22 ZNF226 ZNF23 ZNF248 ZNF256 ZNF268 ZNF282 ZNF311 ZNF354A ZNF382 ZNF41 ZNF420 ZNF431 ZNF438 ZNF444 ZNF446 ZNF449 ZNF45 ZNF473 ZNF48 ZNF480 ZNF518A ZNF549 ZNF559 ZNF562 ZNF565 ZNF569 ZNF574 ZNF577 ZNF583 ZNF585A ZNF611 ZNF613 ZNF615 ZNF616 ZNF621 ZNF623 ZNF638 ZNF664 ZNF671 ZNF680 ZNF689 ZNF700 ZNF701 ZNF71 ZNF740 ZNF75A ZNF768 ZNF77 ZNF770 ZNF780B ZNF789 ZNF79 ZNF790 ZNF823 ZNF83 ZNF836 ZNF84 ZNF841 ZNF846 ZNG1A ZNHIT2 ZNHIT6 ZSCAN25 ZSCAN26 ZSCAN29 ZSCAN32 ZSWIM8 ZW10 ZWINT
Column: mmc4.xlsx-Published_Differentiation_Sets-SaeedEtAl2014_Macrophage_Associated

Paper: PMC7707107 (part 1 of 2)
